Source: Rummagene, which extracts columns of genes from supplementary tables. Genes are given as human symbols even where the study used another organism, and not in the table's order.

Genes (23): CD4, CCR5, ENTPD1, CD19, CD14, CCR7, KLRB1, CD244, CD38, CD2, CD28, CD27, B3GAT1, KLRK1, CXCR4, CXCR3, FAS, IL7R, NCAM1, CCR6, PTPRC, KLRG1, CD8A
Column: ACEL-25-e70393-s012.xlsx-Supplementaty_table_2-SPECIFICITY

Genes (10): PDCD1, CD244, KLRK1, ENTPD1, KIR3DL1, MAFA, CCR6, CCR5, NCAM1, IL2RA
Column: ACEL-25-e70393-s012.xlsx-Supplementaty_table_2-Alias_if_any

Genes (10): CD14, NCAM1, CD8A, CXCR3, FAS, B3GAT1, CCR7, CD19, CD4, CD28
Column: ACEL-25-e70393-s006.xlsx-Supplementary_Table_3-SPECIFICITY

Genes (17): IL4R, CD27, FAS, IL7R, CCR6, CXCR3, CD19, PTGDR2, CCR4, CD28, CCR5, CCR7, CD4, NCAM1, CD14, B3GAT1, CD8A
Column: ACEL-25-e70393-s009.xlsx-Supplementary_Table_5-SPECIFICITY

Paper: PMC12862018
